Gene lists read by software from the paper's tables and supplementary files (Rummagene). Names were converted to human gene symbols, whatever the organism studied; row order is not kept.

Genes (22): IFNA1, CXCL10, ISG15, MMP2, IL1B, OCLN, IFNB1, MMP9, IFNL1, CCL5, CLDN5, CXCL11, CSF2, CASP9, HPRT1, TJP1, CASP3, TGFB1, IFNA2, IL6, IFNG, TNF
Column: jvi.01267-24-s0001.docx-2-Target_gene

Paper: PMC11494904
